Source: Rummagene, which extracts columns of genes from supplementary tables. Genes are given as human symbols even where the study used another organism, and not in the table's order.

Genes (53): ACVR2A, ADCK1, ALG10B, ARL17B, ARRDC1, BANK1, BBX, BUB3, CCSER1, CDC25C, CHCHD3, CTC1, CUL9, DPYD, DRD2, EGR2, EPHA7, ERC2, GNAO1, GRM5, HCRTR2, HSD17B12, JHY, KSR2, LCORL, LMAN2, MAP2, MAX, MBOAT2, METTL15, MLLT10, NOVA1, PABPC1L, PAX8, PLEKHM1, PNRC1, PPP2R3A, PRKD1, PTPRJ, RASGEF1B, RBFOX1, RTN1, SCN1A, SEMA6D, SGCZ, SHISA6, SLC6A3, SLC8A1, TCF4, TRPC6, VRK2, XKR6, ZCCHC7
Column: sj-xlsx-2-dvr-10.1177_14791641251318319.xlsx-Supplementary_Table_13-Unnamed_6

Genes (31): ACBD4, ACTR1A, C15orf61, CCSER1, CXXC4, CYP2W1, DAB1, DIAPH3, FANCL, LIN28B, LMO4, LSAMP, MDGA1, MEIS1, MFSD6, MSRA, MYO1H, NAB2, NADK, OAZ3, PAX8, PHF2, POM121L12, PRMT6, PSMC3, RBFOX1, RBM6, SLC6A15, SMAD5, TCF4, TMEM161B
Column: sj-xlsx-2-dvr-10.1177_14791641251318319.xlsx-Supplementary_Table_14-Unnamed_6

Genes (32): AGAP1, ASAP1, BARHL2, BHLHE22, BTBD9, CADM2, CPEB1, ECE2, ERBB4, FANCL, GABRA2, GAPVD1, GBE1, HCRTR2, HTR7, KSR2, LMOD1, NR2F1, PATJ, PLCL1, PLEKHM1, POM121L2, PRKCB, S100PBP, SEL1L, SIL1, SLC39A8, SUSD4, TLE4, TMEM182, TMEM247, ZFPM2
Column: sj-xlsx-2-dvr-10.1177_14791641251318319.xlsx-Supplementary_Table_15-Unnamed_6

Genes (73): ACACA, ADO, ALG10B, APC, ASB3, ASCL4, BAIAP2, BTN2A1, CADM2, CELF4, CETN3, COG5, COL6A1, CPEB1, CRHR1, CRYGD, DLGAP2, DOLPP1, DPYD, ECE2, EFR3B, FADS2, FAM120B, FANCL, FIGN, FNDC5, FRMD4A, GKAP1, GNAO1, GRIN2A, HCRTR2, HELZ2, HS3ST5, HTR1A, IL12B, INO80D, KCNH8, KCTD16, KLHL29, KSR2, LMO1, MDGA1, MRAS, NALF1, NEUROD6, NKAIN2, NKX6-1, NRXN3, NUDT12, PAM, PATJ, PNOC, PNPLA1, PRKCB, PRKD1, RND3, SH3RF1, SHISA4, SLC45A4, SLC4A10, SMIM12, SNAP91, STK32A, TLE4, TLR4, TMEM108, TMEM161B, TMEM38B, USP3, ZBTB5, ZHX3, ZMYND8, ZNF521
Column: sj-xlsx-2-dvr-10.1177_14791641251318319.xlsx-Supplementary_Table_16-Unnamed_6

Genes (114): AAK1, ADGRL3, ADGRL4, AK5, AKAIN1, ALKBH3, ANKFN1, AP2B1, ASB1, ATAD2B, ATP2B1, AVPR1A, AXDND1, BARHL2, BCL11A, BDNF, BEGAIN, BICC1, C6orf118, CAMKMT, CAMKV, CD59, CDH9, CMKLR2, CSMD1, CUX1, DDC, DDI2, DGKG, EIF4G3, EPC2, EXD3, EXOC4, FBXO33, FLRT2, FOXP4, GCFC2, GNG7, GPR26, GPR6, GPR61, HCRTR2, HNF4G, IER5L, IFT54, INPP5E, JHY, LRPPRC, MEF2C, MIDEAS, MPPED2, MTNR1B, MYO16, NEK6, NMUR2, NRG1, NRXN1, OTX2, PABPC1L, PATJ, PCSK2, PDE10A, PDE1C, PER3, PGPEP1, PHACTR1, PIK3C3, PITPNC1, PLCL1, PMFBP1, POP5, PPM1L, PRPF3, PRR20A, PTBP2, PTPRD, RASD1, RBBP6, RC3H1, RFX4, RGS16, RIMS1, RORB, SEC11C, SEMA6A, SH3BP2, SLC44A4, SLC6A6, SOX5, SOX6, ST18, STK31, SYNPR, TANC2, TANK, TCF20, TET1, TFEC, THOC3, TIPARP, TMEM108, TMEM151A, TMEM161B, TNRC6B, TOX3, TRAM1L1, TRPS1, UBE2E2, USP34, VIP, YWHAZ, ZBTB16, ZCCHC2, ZCCHC7
Column: sj-xlsx-2-dvr-10.1177_14791641251318319.xlsx-Supplementary_Table_17-Unnamed_6

Genes (7): ANK1, BTBD9, CAND1, MEIS1, PAX8, PDE11A, RNF144B
Column: sj-xlsx-2-dvr-10.1177_14791641251318319.xlsx-Supplementary_Table_18-Unnamed_6

Genes (5): MEIS1, PAX8, PDE11A, PHF7, PIK3CB
Column: sj-xlsx-2-dvr-10.1177_14791641251318319.xlsx-Supplementary_Table_19-Unnamed_6

Paper: PMC11786281
